Paper: PMC7449961
Source: Rummagene, which extracts columns of genes from supplementary tables. Genes are given as human symbols even where the study used another organism, and not in the table's order.

Column: 41598_2020_Article_70855.nxml--Prey_library
Caption: which contains two putative YY1-binding domains, and the C-terminal PAH and SANT domains (bait **2**)  Mouse GON4L-binding proteins isolated by yeast two-hybrid analysisMouse embryoLIASHIVEP1ARNTL2BRD4NPATCRAMP1LSKITLE3RPS25DDX10CTNNBL1Mouse B cell/ Mouse embryoCACYBPCITDNMT1KIF20AMouse Cardiac cell/ Mouse embryoITSN1PPP3CBFCHSD2STAM1ALS2CR2TNIP3TNIP1C1QBP
Genes (23): CACYBP DNMT1 SKI HIVEP1 BMAL2 C1QBP CRAMP1 TLE3 STRADB LIAS FCHSD2 PPP3CB TNIP3 BRD4 TNIP1 RPS25 CTNNBL1 KIF20A ITSN1 STAM CIT NPAT DDX10
